Gene lists read by software from the paper's tables and supplementary files (Rummagene). Names were converted to human gene symbols, whatever the organism studied; row order is not kept.

Genes (383): ABAT ABCF1 ACIN1 ACTB ADGRA1 ADGRL1 ADGRV1 AHNAK AKAP12 AKAP9 AKNA ANAPC13 ANKRD11 ANKRD12 ANKRD26 ANKS3 ARHGAP11B ARHGAP39 ARID4A ARID4B ARSI ATN1 ATP5PD ATP6V0B ATRX BAZ1A BAZ1B BBS4 BCOR BDP1 BOD1L1 BOLA3 BPTF BRCA1 BRD4 BRD8 C19orf53 C6orf15 CAMK1D CAPRIN2 CCAR1 CCDC150 CCDC177 CCDC18 CCDC57 CCDC66 CCDC88C CDK11B CDK5RAP2 CENPE CENPF CEP135 CEP152 CEP162 CEP164 CEP170 CEP250 CEP290 CEP295 CHAF1A CHD2 CHERP CIB1 CIT CKAP5 CLASRP CLIP1 CLPTM1 CLSPN CNTN2 CNTRL COL18A1 COL27A1 COL4A6 COTL1 CPAP CPLX1 CPT1A CRABP1 CRACD CSPP1 DDX3Y DDX46 DEPDC7 DFFA DLG4 DLG5 DLL4 DMPK DMTF1 DNAH1 DNMT1 DOT1L DYNC1H1 DYNC2I1 EEA1 EHBP1L1 EIF2AK2 EIF4G3 EIF5B EMC2 EME1 EMP2 EPB41L2 ERICH1 ESF1 EVC EXT1 F11R F2RL1 FAM193A FAT1 FBN1 FBN2 FMNL2 FNBP4 FOS FREM2 FYCO1 GCC2 GIGYF1 GJC1 GNG2 GNL3L GOLGA2 GOLGA3 GOLGA4 GOLGA6L10 GOLGA8A GOLGA8B GOLGB1 GOLIM4 GPALPP1 GPATCH8 GPHRA GPR12 GPX1 GRIPAP1 GTF3C6 H3C6 HAPLN3 HINT2 HIP1R HNRNPA2B1 HNRNPUL2 HSP90B1 HTR1D IGFBP3 IL17D IL27RA INCENP IQGAP2 ITSN1 IWS1 KIAA1217 KIF14 KIF15 KIF18B KIF21A KIF4A KIF7 KLHL27 KMT2B KMT2E KNL1 KNOP1 KRI1 KTN1 LANCL2 LARP1 LARP7 LRCH3 LSM5 LTBP3 LYPD1 MAP3K14 MAP4 MAP4K5 MAP7D3 MARCHF2 MAVS MBD6 MDC1 MDM4 MDN1 METTL2B MINK1 MKI67 MMACHC MPC1 MPC2 MPHOSPH8 MRC2 MREG MRPL12 MRPL14 MRPS12 MTCL2 MTR MYBBP1A MYH10 MYO1D MYO9B NAP1L3 NASP NCAPG2 NCKAP5L NCOA6 NCOR1 NDUFA8 NDUFB2 NEFH NEMF NHLH1 NID2 NIN NIPBL NKTR NMB NOC3L NOL8 NOLC1 NOM1 NOP14 NPIPB4 NPIPB5 NSRP1 NUCLEOLIN NUMA1 ODF2 PAXBP1 PGGHG PHACTR4 PHF2 PHF21A PHF21B PHF3 PITPNM2 PKD1 PKP1 PLCB1 PLCB3 PLCG1 PNISR PNN PNPLA3 POLH POSTN POU3F3 PPIG PPM1D PPP1CA PPP1R26 PPP1R9A PRKDC PRP4K PRR11 PRRC2A PRRC2B PRRC2C PTPRS PYGL RAB5IF RAD50 RAI1 RBBP6 RBM19 RBM25 RBM26 RBM33 RFC1 RIPOR1 RNF19B ROCK2 RPAP1 RPH3AL RPL7L1 RPS12 RPS20 RPS27L RRBP1 RSKR RSRC2 RSRP1 RTF1 RTP5 RUSC2 SAFB SAMD1 SCAF11 SEMA4G SETD2 SETD5 SFSWAP SHISA4 SLC25A38 SLC35B1 SLC35B2 SLC61A1 SLK SLTM SLX4 SMARCA4 SMARCC2 SMC1A SMC3 SMC4 SMOC1 SNAPC4 SORL1 SPAG5 SPEN SPTBN1 SREK1 SRRM1 SRRT SSNA1 SSU72 STARD9 SURF6 SYNGAP1 SYNPO TAF10 TAF15 TAF3 TAF4 TAOK2 TBCB TCERG1 TCF20 TCN2 TCOF1 TENT4A THOC2 THRAP3 TICRR TIMM17B TM7SF2 TMEM147 TNRC18 TNRC6A TOP1 TPR TRIM56 TRIP11 TROAP TSC1 TUSC2 TXLNA TXNDC17 UACA UBE2O UBR4 UPF2 UPF3B UQCR10 USP25 USP36 VHL WDR83OS XRCC2 YEATS2 YTHDC1 ZBTB7A ZC3H13 ZC3H18 ZDHHC12 ZMIZ1 ZMYND8 ZNF121 ZNF182 ZNF236 ZNF318 ZNF37A ZNF397 ZNF512B ZNF581 ZNF593 ZNF608 ZNF609 ZNF638 ZNF69 ZSWIM1
Column: pone.0298818.s008.xlsx-Differentially_Regulated_Genes-Sox2; pone.0298818.s008.xlsx-Sox2-Genes_differentially_regulated_in_hNSC_over-expressing_wt_Sox2; pone.0298818.s008.xlsx-RPKM-Sox2_1; pone.0298818.s008.xlsx-Microcephaly_Related_Genes-Genes_Differentially_Expressed_in_wt_Sox2

Genes (192): ACTB AKAP12 ANKRD26 ARID4A ARSI ATP5PD ATP6V0B ATRX BAZ1A BAZ1B BBS4 BDP1 BRCA1 BRD8 C19orf53 CAPRIN2 CCAR1 CCDC150 CCDC177 CCDC57 CCDC66 CEP135 CEP164 CEP170 CHD2 CIB1 CKAP5 CLPTM1 CLSPN CNTN2 COL18A1 COTL1 CPLX1 DDX46 DEPDC7 DFFA DLG5 DMPK DNAH1 EEA1 EHBP1L1 EIF2AK2 EMC2 EMP2 EPB41L2 ERICH1 EXT1 FOS FREM2 GCC2 GJC1 GNL3L GOLGA3 GOLGA6L10 GOLGA8B GPALPP1 GPATCH8 GPHRA GPR12 GPX1 GRIPAP1 H3C6 HINT2 HIP1R HNRNPUL2 IGFBP3 IL17D KIF14 KIF4A KLHL27 KNL1 KTN1 LRCH3 LYPD1 MAP4K5 MARCHF2 MAVS MBD6 MDC1 MDM4 METTL2B MMACHC MPC2 MREG MRPL12 MRPL14 MRPS12 MTR MYH10 MYO1D NAP1L3 NCAPG2 NCKAP5L NCOA6 NCOR1 NDUFB2 NEFH NEMF NHLH1 NID2 NIN NIPBL NKTR NOC3L NOL8 NOM1 ODF2 PAXBP1 PGGHG PHF2 PHF21B PHF3 PITPNM2 PKP1 PLCB1 PNPLA3 POLH POU3F3 PPM1D PPP1CA PPP1R9A PRP4K PRR11 PYGL RAB5IF RAD50 RBM26 RNF19B ROCK2 RPH3AL RPL7L1 RPS12 RPS20 RSKR RSRC2 RTF1 RTP5 SCAF11 SEMA4G SETD2 SETD5 SHISA4 SLC25A38 SLC35B1 SLC35B2 SLC61A1 SLK SMC3 SMC4 SORL1 SPTBN1 SSNA1 SSU72 STARD9 TAF10 TAF3 TBCB TCERG1 TCF20 THOC2 TICRR TIMM17B TM7SF2 TMEM147 TNRC6A TOP1 TRIM56 TRIP11 TROAP TSC1 TUSC2 TXLNA UACA UPF2 UPF3B UQCR10 USP25 USP36 WDR83OS XRCC2 ZDHHC12 ZNF121 ZNF182 ZNF236 ZNF318 ZNF37A ZNF397 ZNF581 ZNF593 ZNF638 ZNF69 ZSWIM1
Column: pone.0298818.s008.xlsx-Differentially_Regulated_Genes-Unnamed_1

Genes (10): ABAT ADGRA1 ADGRV1 CRABP1 DLL4 F2RL1 GNG2 HAPLN3 IL27RA SMOC1
Column: pone.0298818.s008.xlsx-Differentially_Regulated_Genes-Unnamed_2; pone.0298818.s008.xlsx-Differentially_Regulated_Genes-Unnamed_7

Genes (184): ABCF1 ACIN1 ADGRL1 ADGRV1 AHNAK AKAP9 AKNA ANAPC13 ANKRD11 ANKRD12 ANKS3 ARHGAP11B ARHGAP39 ARID4B ATN1 BCOR BOD1L1 BOLA3 BPTF BRD4 C6orf15 CAMK1D CCDC18 CCDC88C CDK11B CDK5RAP2 CENPE CENPF CEP152 CEP162 CEP250 CEP290 CEP295 CHAF1A CHERP CIT CLASRP CLIP1 CNTRL COL27A1 COL4A6 CPAP CPT1A CRACD CSPP1 DDX3Y DLG4 DMTF1 DNMT1 DOT1L DYNC1H1 DYNC2I1 EIF4G3 EIF5B EME1 ESF1 EVC F11R F2RL1 FAM193A FAT1 FBN1 FBN2 FMNL2 FNBP4 FYCO1 GIGYF1 GNG2 GOLGA2 GOLGA4 GOLGA8A GOLGB1 GOLIM4 GTF3C6 HNRNPA2B1 HSP90B1 HTR1D INCENP IQGAP2 ITSN1 IWS1 KIAA1217 KIF15 KIF18B KIF21A KIF7 KMT2B KMT2E KNOP1 KRI1 LANCL2 LARP1 LARP7 LSM5 LTBP3 MAP3K14 MAP4 MAP7D3 MDN1 MINK1 MKI67 MPC1 MPHOSPH8 MRC2 MTCL2 MYBBP1A MYO9B NASP NDUFA8 NMB NOLC1 NOP14 NPIPB4 NPIPB5 NSRP1 NUCLEOLIN NUMA1 PHACTR4 PHF21A PKD1 PLCB3 PLCG1 PNISR PNN POSTN PPIG PPP1R26 PRKDC PRRC2A PRRC2B PRRC2C PTPRS RAI1 RBBP6 RBM19 RBM25 RBM33 RFC1 RIPOR1 RPAP1 RPS27L RRBP1 RSRP1 RUSC2 SAFB SAMD1 SFSWAP SLTM SLX4 SMARCA4 SMARCC2 SMC1A SNAPC4 SPAG5 SPEN SREK1 SRRM1 SRRT SURF6 SYNGAP1 SYNPO TAF15 TAF4 TAOK2 TCN2 TCOF1 TENT4A THRAP3 TNRC18 TPR TXNDC17 UBE2O UBR4 VHL YEATS2 YTHDC1 ZBTB7A ZC3H13 ZC3H18 ZMIZ1 ZMYND8 ZNF512B ZNF608 ZNF609
Column: pone.0298818.s008.xlsx-Differentially_Regulated_Genes-Unnamed_3; pone.0298818.s008.xlsx-Differentially_Regulated_Genes-Unnamed_12; pone.0298818.s008.xlsx-Microcephaly_Related_Genes-Genes_Differentially_Expressed_in_wt_Sox2_and_Sox2_K247R-SUMO2

Genes (21): ABAT ADGRA1 ADGRV1 CFAP92 CRABP1 DLL4 EFCC1 F2RL1 GABBR2 GALNT16 GNG2 HAPLN3 IL27RA MMP17 NPTX2 NUPR1 PTPRH RAB3GAP2 RGS14 SCG3 SMOC1
Column: pone.0298818.s008.xlsx-Differentially_Regulated_Genes-KR; pone.0298818.s008.xlsx-Sox2_K247R-Genes_differentially_regulated_in_hNSC_over-expressing_wt_Sox2_K247R; pone.0298818.s008.xlsx-RPKM-KR_2; pone.0298818.s008.xlsx-Microcephaly_Related_Genes-Genes_Differentially_Expressed_in_Sox2_K247R

Genes (5): ADGRV1 F2RL1 GNG2 NPTX2 PTPRH
Column: pone.0298818.s008.xlsx-Differentially_Regulated_Genes-Unnamed_8; pone.0298818.s008.xlsx-Differentially_Regulated_Genes-Unnamed_13

Genes (701): AADAT AARS2 AASDHPPT ABCA2 ABCA3 ABCF1 ABITRAM ABRACL ABTB3 ACAD10 ACIN1 ACTN4 ADA2 ADAM22 ADCY6 ADD2 ADGRB1 ADGRB2 ADGRL1 ADGRV1 ADI1 AEBP1 AGAP3 AGPAT4 AGRN AHDC1 AHNAK AKAP8L AKAP9 AKNA AMER1 ANAPC13 ANGEL1 ANK2 ANKRD11 ANKRD12 ANKRD13B ANKRD36B ANKRD63 ANKS1A ANKS3 ANO8 ANXA4 AP3B2 AP3D1 AP3S1 APCDD1L APLP1 APP ARC ARHGAP11B ARHGAP23 ARHGAP29 ARHGAP33 ARHGAP39 ARHGEF10L ARID1B ARID4B ARL2BP ARL8B ASIC1 ASS1 ATF6B ATG16L2 ATN1 ATP1B2 ATP2B2 ATP6V1G1 B3GNT5 B4GALNT4 BASP1 BCAT1 BCHE BCOR BET1 BIRC6 BOD1L1 BOLA3 BPTF BRD1 BRD4 BROX BRPF1 BTN3A3 BUB1B BZW1 C19orf44 C1D C6orf15 C8orf58 CABIN1 CACNG8 CADM3 CAMK1D CAMK2N1 CAND2 CAPN15 CASKIN1 CAV1 CAV2 CBX3 CCDC18 CCDC188 CCDC88C CD74 CD99 CDCP1 CDH6 CDK11B CDK5RAP2 CDK6 CENPE CENPF CEP15 CEP152 CEP162 CEP250 CEP290 CEP295 CEP83 CGGBP1 CHAF1A CHERP CHST11 CHTF18 CIC CIT CKB CLASRP CLCN6 CLIP1 CLIP2 CLN8 CLSTN1 CMPK1 CNOT12 CNOT3 CNRIP1 CNTNAP2 CNTRL COCH COL27A1 COL2A1 COL4A1 COL4A2 COL4A5 COL4A6 COL6A1 COL7A1 COX20 COX5B CPAP CPT1A CRACD CRB1 CRYAB CSPP1 CTDSPL CWF19L2 CXXC5 CYB5R4 CYLD DAB2IP DAGLA DBN1 DCLK2 DCTN1 DDIT4 DDX10 DDX24 DDX27 DDX3Y DDX51 DENND4B DHRS2 DIP2C DLG4 DLX2 DMTF1 DNAH9 DNAJC12 DNMT1 DOT1L DPYSL5 DSTN DUSP22 DYNC1H1 DYNC2I1 DYNLT3 E4F1 ECM1 EDNRB EEF1A2 EHD4 EHMT1 EIF1AX EIF4G3 EIF5B EME1 ENGASE ENTPD1 EPHA2 EPN2 ESF1 EVC F11R F2RL1 F3 FAM193A FAM20C FANCA FAT1 FBLN2 FBN1 FBN2 FBXL19 FKBP10 FMNL2 FNBP4 FOXP4 FTL FXYD6 FYCO1 GAK GALNT6 GATAD2A GATM GDPD2 GIGYF1 GIT1 GLB1L2 GLDC GLIS2 GMFB GNAI2 GNG2 GNG4 GOLGA2 GOLGA4 GOLGA8A GOLGB1 GOLIM4 GPATCH1 GPC2 GPM6A GPR158 GPSM1 GRAMD1A GRAMD4 GSKIP GSN GSTM3 GTF3C6 GTPBP10 GUSB H1-5 HAP1 HAUS5 HEBP2 HK2 HMGN1 HNMT HNRNPA2B1 HOMER1 HSP90B1 HSPA12A HTR1D HUNK HYCC1 HYLS1 ID1 IER5L IFI44L IGSF8 IK INA INCENP INF2 INSYN2A INTS1 IQCE IQGAP2 IRF2BPL ISG15 ISLR ISLR2 ITGA7 ITPR3 ITPRID2 ITSN1 IWS1 JAM2 JPH1 JUP KATNAL1 KCNN4 KDM3A KDM4B KDM5C KDM6B KIAA1217 KIAA2013 KIF15 KIF18B KIF21A KIF7 KLC1 KLF6 KLHL4 KMT2B KMT2E KNOP1 KRI1 KRT18 KSR1 LAMA5 LAMB1 LAMB2 LANCL2 LARP1 LARP7 LASP1 LCOR LDB2 LENG8 LFNG LGALS3 LGR5 LONP1 LOXL1 LPCAT1 LPCAT4 LPGAT1 LPIN2 LPP LRP5 LRRC4B LSAMP LSM5 LTBP3 LTBP4 LYN LZTS2 MACROD1 MAF MAGI2 MAP1A MAP3K14 MAP3K9 MAP4 MAP7D1 MAP7D3 MAPK10 MAPK8IP3 MARCHF7 MAST2 MCUB MDM2 MDN1 MED15 MED25 METRN MGAT4A MIA3 MIDN MINK1 MKI67 MLC1 MLLT1 MMADHC MMP28 MNS1 MOCS2 MOSPD1 MPC1 MPHOSPH8 MRC2 MRPS18C MSRB3 MTCL2 MTTP MTURN MYBBP1A MYO9B NAA50 NAB2 NABP2 NASP NCAM1 NCKIPSD NCOR2 NDUFA8 NDUFB3 NELFA NEURL4 NFATC4 NFIC NFIX NFX1 NISCH NLGN2 NLGN3 NMB NOL4L NOLC1 NOP14 NOTCH3 NOVA1 NPAS3 NPIPB4 NPIPB5 NPL NPTX2 NR4A1 NRAS NRCAM NSG1 NSMF NSRP1 NT5DC1 NTN1 NUCLEOLIN NUDT15 NUMA1 OCIAD2 PACC1 PALM PAM PARP1 PARVA PBXIP1 PCBD1 PCCB PCDH10 PCGF5 PCNP PCSK1N PCSK9 PEDS1 PELP1 PERP PEX39 PFKL PHACTR4 PHF13 PHF21A PHRF1 PIGA PIGW PIH1D2 PIP5K1C PKD1 PKIG PLA2G6 PLAAT3 PLCB3 PLCG1 PLCH1 PLEKHG5 PLPP2 PLXNA1 PLXNA3 PLXNB2 PNISR PNN PNPLA2 PODXL2 POLR1G POLR2M POLRMT POM121 POMGNT2 POSTN PPARA PPFIA4 PPIG PPM1E PPP1R12C PPP1R26 PPP1R9B PPP2R1B PPP2R3A PRKCSH PRKDC PROSER3 PRRC2A PRRC2B PRRC2C PTBP3 PTGS1 PTN PTOV1 PTP4A1 PTPRH PTPRS PTPRZ1 PURB RAB11FIP3 RAB12 RAB21 RAB27A RAB40C RAB6B RAI1 RAP1B RAPGEF5 RASEF RBBP6 RBM18 RBM19 RBM25 RBM33 RBMS1 RBP1 RECQL4 RELT REV1 RFC1 RFLNB RHPN1 RIMKLA RIMS4 RIPOR1 RMI1 RNFT2 RPAP1 RPL22L1 RPP40 RPS27L RRBP1 RREB1 RRP1 RSPRY1 RSRP1 RTN4RL2 RUSC2 RYBP S100A13 S1PR3 SACS SAFB SAFB2 SALL2 SAMD1 SBK1 SCD5 SCG2 SCN3B SCP2 SCRG1 SCRIB SCYL2 SDC3 SDHD SEC61G SEL1L3 SEMA3A SEMA3B SEMA6A SEMA6D SEMA7A SF3A2 SF3B2 SFI1 SFSWAP SGSH SGSM2 SH3GLB1 SIN3B SKI SLC13A5 SLC27A1 SLC27A3 SLC27A5 SLC35D1 SLC4A11 SLTM SLX4 SMAGP SMARCA1 SMARCA4 SMARCC2 SMC1A SMIM15 SMIM20 SNAP29 SNAPC4 SNED1 SPAG5 SPATA2 SPEN SPG7 SPRY4 SPTBN2 SREBF1 SREBF2 SREK1 SRP9 SRRM1 SRRT STAM2 STC1 STRA6 STRADB STX3 SUN2 SURF6 SV2A SYMPK SYNGAP1 SYNPO TAF15 TAF4 TAOK2 TCEA3 TCN2 TCOF1 TDP2 TENT4A TFAP2C TFRC THBS2 THRAP3 TIMP2 TMC6 TMED2 TMEM192 TMEM94 TMOD2 TMT1B TNFRSF19 TNFRSF8 TNIK TNK2 TNRC18 TP53INP1 TPPP3 TPR TRIM47 TRIM9 TSPAN13 TSPAN5 TSPYL2 TTYH1 TTYH3 TXN TXNDC17 TYRO3 UBASH3B UBE2O UBE2Q2 UBL3 UBR4 UHRF1 ULK1 UNC13D UNC5B USP11 USP13 UTP20 VASH1 VGF VHL VPS26A VSTM4 VWA1 WBP2 WHRN WIZ WSB2 XRCC1 XYLT2 YEATS2 YJU2B YTHDC1 ZBED11 ZBTB17 ZBTB37 ZBTB38 ZBTB40 ZBTB7A ZC3H12C ZC3H13 ZC3H18 ZC3HAV1 ZDHHC8 ZEB1 ZMIZ1 ZMYND8 ZNF211 ZNF316 ZNF335 ZNF33A ZNF341 ZNF423 ZNF512B ZNF526 ZNF574 ZNF608 ZNF609 ZNF718
Column: pone.0298818.s008.xlsx-Differentially_Regulated_Genes-KRS2; pone.0298818.s008.xlsx-Sox2_K247R-SUMO2-Genes_differentially_regulated_in_hNSC_over-expressing_wt_Sox2_K247R-SUMO2; pone.0298818.s008.xlsx-RPKM-KRS2_3; pone.0298818.s008.xlsx-Microcephaly_Related_Genes-Genes_Differentially_Expressed_in_Sox2_K247R-SUMO2

Genes (515): AADAT AARS2 AASDHPPT ABCA2 ABCA3 ABITRAM ABRACL ABTB3 ACAD10 ACTN4 ADA2 ADAM22 ADCY6 ADD2 ADGRB1 ADGRB2 ADI1 AEBP1 AGAP3 AGPAT4 AGRN AHDC1 AKAP8L AMER1 ANGEL1 ANK2 ANKRD13B ANKRD36B ANKRD63 ANKS1A ANO8 ANXA4 AP3B2 AP3D1 AP3S1 APCDD1L APLP1 APP ARC ARHGAP23 ARHGAP29 ARHGAP33 ARHGEF10L ARID1B ARL2BP ARL8B ASIC1 ASS1 ATF6B ATG16L2 ATP1B2 ATP2B2 ATP6V1G1 B3GNT5 B4GALNT4 BASP1 BCAT1 BCHE BET1 BIRC6 BRD1 BROX BRPF1 BTN3A3 BUB1B BZW1 C19orf44 C1D C8orf58 CABIN1 CACNG8 CADM3 CAMK2N1 CAND2 CAPN15 CASKIN1 CAV1 CAV2 CBX3 CCDC188 CD74 CD99 CDCP1 CDH6 CDK6 CEP15 CEP83 CGGBP1 CHST11 CHTF18 CIC CKB CLCN6 CLIP2 CLN8 CLSTN1 CMPK1 CNOT12 CNOT3 CNRIP1 CNTNAP2 COCH COL2A1 COL4A1 COL4A2 COL4A5 COL6A1 COL7A1 COX20 COX5B CRB1 CRYAB CTDSPL CWF19L2 CXXC5 CYB5R4 CYLD DAB2IP DAGLA DBN1 DCLK2 DCTN1 DDIT4 DDX10 DDX24 DDX27 DDX51 DENND4B DHRS2 DIP2C DLX2 DNAH9 DNAJC12 DPYSL5 DSTN DUSP22 DYNLT3 E4F1 ECM1 EDNRB EEF1A2 EHD4 EHMT1 EIF1AX ENGASE ENTPD1 EPHA2 EPN2 F3 FAM20C FANCA FBLN2 FBXL19 FKBP10 FOXP4 FTL FXYD6 GAK GALNT6 GATAD2A GATM GDPD2 GIT1 GLB1L2 GLDC GLIS2 GMFB GNAI2 GNG4 GPATCH1 GPC2 GPM6A GPR158 GPSM1 GRAMD1A GRAMD4 GSKIP GSN GSTM3 GTPBP10 GUSB H1-5 HAP1 HAUS5 HEBP2 HK2 HMGN1 HNMT HOMER1 HSPA12A HUNK HYCC1 HYLS1 ID1 IER5L IFI44L IGSF8 IK INA INF2 INSYN2A INTS1 IQCE IRF2BPL ISG15 ISLR ISLR2 ITGA7 ITPR3 ITPRID2 JAM2 JPH1 JUP KATNAL1 KCNN4 KDM3A KDM4B KDM5C KDM6B KIAA2013 KLC1 KLF6 KLHL4 KRT18 KSR1 LAMA5 LAMB1 LAMB2 LASP1 LCOR LDB2 LENG8 LFNG LGALS3 LGR5 LONP1 LOXL1 LPCAT1 LPCAT4 LPGAT1 LPIN2 LPP LRP5 LRRC4B LSAMP LTBP4 LYN LZTS2 MACROD1 MAF MAGI2 MAP1A MAP3K9 MAP7D1 MAPK10 MAPK8IP3 MARCHF7 MAST2 MCUB MDM2 MED15 MED25 METRN MGAT4A MIA3 MIDN MLC1 MLLT1 MMADHC MMP28 MNS1 MOCS2 MOSPD1 MRPS18C MSRB3 MTTP MTURN NAA50 NAB2 NABP2 NCAM1 NCKIPSD NCOR2 NDUFB3 NELFA NEURL4 NFATC4 NFIC NFIX NFX1 NISCH NLGN2 NLGN3 NOL4L NOTCH3 NOVA1 NPAS3 NPL NR4A1 NRAS NRCAM NSG1 NSMF NT5DC1 NTN1 NUDT15 OCIAD2 PACC1 PALM PAM PARP1 PARVA PBXIP1 PCBD1 PCCB PCDH10 PCGF5 PCNP PCSK1N PCSK9 PEDS1 PELP1 PERP PEX39 PFKL PHF13 PHRF1 PIGA PIGW PIH1D2 PIP5K1C PKIG PLA2G6 PLAAT3 PLCH1 PLEKHG5 PLPP2 PLXNA1 PLXNA3 PLXNB2 PNPLA2 PODXL2 POLR1G POLR2M POLRMT POM121 POMGNT2 PPARA PPFIA4 PPM1E PPP1R12C PPP1R9B PPP2R1B PPP2R3A PRKCSH PROSER3 PTBP3 PTGS1 PTN PTOV1 PTP4A1 PTPRZ1 PURB RAB11FIP3 RAB12 RAB21 RAB27A RAB40C RAB6B RAP1B RAPGEF5 RASEF RBM18 RBMS1 RBP1 RECQL4 RELT REV1 RFLNB RHPN1 RIMKLA RIMS4 RMI1 RNFT2 RPL22L1 RPP40 RREB1 RRP1 RSPRY1 RTN4RL2 RYBP S100A13 S1PR3 SACS SAFB2 SALL2 SBK1 SCD5 SCG2 SCN3B SCP2 SCRG1 SCRIB SCYL2 SDC3 SDHD SEC61G SEL1L3 SEMA3A SEMA3B SEMA6A SEMA6D SEMA7A SF3A2 SF3B2 SFI1 SGSH SGSM2 SH3GLB1 SIN3B SKI SLC13A5 SLC27A1 SLC27A3 SLC27A5 SLC35D1 SLC4A11 SMAGP SMARCA1 SMIM15 SMIM20 SNAP29 SNED1 SPATA2 SPG7 SPRY4 SPTBN2 SREBF1 SREBF2 SRP9 STAM2 STC1 STRA6 STRADB STX3 SUN2 SV2A SYMPK TCEA3 TDP2 TFAP2C TFRC THBS2 TIMP2 TMC6 TMED2 TMEM192 TMEM94 TMOD2 TMT1B TNFRSF19 TNFRSF8 TNIK TNK2 TP53INP1 TPPP3 TRIM47 TRIM9 TSPAN13 TSPAN5 TSPYL2 TTYH1 TTYH3 TXN TYRO3 UBASH3B UBE2Q2 UBL3 UHRF1 ULK1 UNC13D UNC5B USP11 USP13 UTP20 VASH1 VGF VPS26A VSTM4 VWA1 WBP2 WHRN WIZ WSB2 XRCC1 XYLT2 YJU2B ZBED11 ZBTB17 ZBTB37 ZBTB38 ZBTB40 ZC3H12C ZC3HAV1 ZDHHC8 ZEB1 ZNF211 ZNF316 ZNF335 ZNF33A ZNF341 ZNF423 ZNF526 ZNF574 ZNF718
Column: pone.0298818.s008.xlsx-Differentially_Regulated_Genes-Unnamed_11

Genes (115): ANKLE2 ANKRD11 ASPM ATR BDP1 BRD4 CASK CDK11B CDK5RAP2 CDK6 CENPE CENPF CEP135 CEP152 CEP250 CEP295 CHAF1A CIT CKAP2L CLIP1 COPB2 COX7B CPAP DDX1 DHCR7 DMTF1 DONSON EFTUD2 EIF2AK2 EIF2S3 EIF4G3 GOLGA2 HDAC8 HMGB3 INCENP KIF11 KIF12 KIF13B KIF14 KIF15 KIF16B KIF17 KIF18B KIF19 KIF1A KIF1B KIF1C KIF21A KIF22 KIF26A KIF26B KIF27 KIF2A KIF3C KIF4A KIF5A KIF5B KIF5C KIF6 KIF7 KIF9 KIFBP KLC2 KMT2A KNL1 MAP4 MAVS MCPH1 MEIS2 MFSD2A MYCN NBN NCAPD2 NCAPD3 NCAPH NDUFA8 NHEJ1 NIPBL NUP37 PCDH12 PHC1 PHF21A PKD1 PLCB1 PNN POLH RAD21 RAI1 RBBP8 RFC1 ROCK2 SASS6 SETD2 SLC25A19 SLC9A6 SMARCA4 SMC1A SMC3 SPAG5 STARD9 STIL TAOK2 TEDC1 THOC2 TPR TRAPPC14 TUBGCP6 VPS26A WDFY3 WDR62 WDR73 XRCC2 ZEB2 ZMIZ1 ZNF335
Column: pone.0298818.s008.xlsx-Microcephaly_Related_Genes-Microcephaly_Associated_Genes

Genes (159): ABCF1 ACIN1 ADGRL1 AKAP9 AKNA ANKRD11 ANKRD12 ANKS3 ARHGAP11B ARHGAP39 ARID4B ATN1 BCOR BOD1L1 BPTF BRD4 CAMK1D CCDC18 CCDC88C CDK11B CDK5RAP2 CENPE CENPF CEP152 CEP162 CEP250 CEP290 CEP295 CHAF1A CHERP CIT CLASRP CLIP1 CNTRL COL27A1 COL4A6 CPAP CPT1A CRACD CSPP1 DDX3Y DLG4 DMTF1 DNMT1 DOT1L DYNC2I1 EIF4G3 EIF5B EME1 ESF1 EVC FAM193A FMNL2 FNBP4 FYCO1 GIGYF1 GOLGA2 GOLGA4 GOLGA8A GOLGB1 GOLIM4 HNRNPA2B1 HSP90B1 INCENP IQGAP2 ITSN1 IWS1 KIAA1217 KIF15 KIF18B KIF21A KIF7 KMT2B KMT2E KNOP1 KRI1 LARP1 LARP7 LTBP3 MAP3K14 MAP4 MAP7D3 MINK1 MKI67 MPHOSPH8 MRC2 MTCL2 MYBBP1A MYO9B NASP NOLC1 NOP14 NPIPB4 NPIPB5 NSRP1 NUCLEOLIN NUMA1 PHACTR4 PHF21A PKD1 PLCB3 PLCG1 PNISR PNN POSTN PPIG PPP1R26 PRRC2A PRRC2B PRRC2C PTPRS RAI1 RBBP6 RBM19 RBM25 RBM33 RFC1 RIPOR1 RPAP1 RRBP1 RSRP1 RUSC2 SAFB SAMD1 SFSWAP SLTM SLX4 SMARCA4 SMARCC2 SMC1A SNAPC4 SPAG5 SPEN SREK1 SRRM1 SRRT SURF6 SYNGAP1 SYNPO TAF15 TAF4 TAOK2 TCOF1 TENT4A THRAP3 TNRC18 TPR UBE2O VHL YEATS2 YTHDC1 ZBTB7A ZC3H13 ZC3H18 ZMIZ1 ZMYND8 ZNF512B ZNF608 ZNF609
Column: pone.0298818.s008.xlsx-Literature_matches-165_GO_genes; pone.0298818.s008.xlsx-Matches_with_Bertolini_2019-165_GO_genes; pone.0298818.s008.xlsx-Matches_with_Lodato_2013-165_GO_genes; pone.0298818.s008.xlsx-Matches_with_GO_genes_only-165_GO_genes

Genes (21): ACIN1 COL27A1 DMTF1 DOT1L EIF5B FMNL2 FYCO1 GOLGA2 GOLGA4 IQGAP2 LARP1 LARP7 MYBBP1A POSTN PTPRS RBM19 SLTM TAF4 THRAP3 ZNF608 ZNF609
Column: pone.0298818.s008.xlsx-Literature_matches-21_matches_with_Hagey_2018; pone.0298818.s008.xlsx-Matches_with_GO_genes_only-21_matches_with_Hagey_2018

Genes (25): BCOR CENPF CEP250 CHAF1A DNMT1 DOT1L DYNC2I1 EIF4G3 EME1 FNBP4 INCENP IWS1 KIF18B MAP3K14 MINK1 MYBBP1A PPIG PRRC2B RBBP6 SMARCA4 SYNPO THRAP3 YEATS2 ZC3H18 ZMYND8
Column: pone.0298818.s008.xlsx-Literature_matches-25_matches_in_Bertolini_wTR_but_not_mTR; pone.0298818.s008.xlsx-Matches_with_Bertolini_2019-25_matches_in_bertolini_wTR_but_not_mTR; pone.0298818.s008.xlsx-Matches_with_GO_genes_only-25_matches_in_Bertolini_wTR_but_not_mTR

Genes (16): BCOR CENPF CEP250 CLIP1 CSPP1 DMTF1 EIF5B EVC FNBP4 ITSN1 MRC2 PKD1 RBM19 TCOF1 TPR ZBTB7A
Column: pone.0298818.s008.xlsx-Literature_matches-16_matches_in_Marson_2008; pone.0298818.s008.xlsx-Matches_with_GO_genes_only-16_matches_in_Marson_2008

Genes (25): ACIN1 AKNA ARID4B CAMK1D CDK11B FNBP4 HNRNPA2B1 INCENP IQGAP2 ITSN1 NASP NUCLEOLIN PHACTR4 PLCB3 RBBP6 RBM25 RRBP1 SLTM SMARCA4 SYNPO TCOF1 TENT4A TNRC18 YEATS2 ZC3H18
Column: pone.0298818.s008.xlsx-Literature_matches-26_matches_in_Peterson_2012

Genes (53): ABCF1 AKAP9 ANKRD11 ANKS3 CAMK1D CDK5RAP2 CEP152 CEP295 CHAF1A CIT CLIP1 COL27A1 CPAP CSPP1 DNMT1 DOT1L EIF4G3 EIF5B FAM193A FMNL2 FNBP4 GOLGA4 ITSN1 IWS1 KIF15 KRI1 LARP7 LTBP3 MAP3K14 MYBBP1A MYO9B NASP NUCLEOLIN NUMA1 PHACTR4 PHF21A PLCG1 PTPRS RBM19 RBM25 RPAP1 SLTM SMARCA4 SPAG5 SPEN SRRM1 SURF6 SYNPO TAF15 THRAP3 UBE2O YEATS2 ZBTB7A
Column: pone.0298818.s008.xlsx-Literature_matches-53_tot_matches_in_Lodato_2013; pone.0298818.s008.xlsx-Matches_with_Lodato_2013-TOT; pone.0298818.s008.xlsx-Matches_with_GO_genes_only-53_tot_matches_in_Lodato_2013

Genes (13): ARHGAP39 ARID4B CCDC88C ESF1 HNRNPA2B1 HSP90B1 KIF21A LARP7 PLCB3 PNN SLTM TAF15 TNRC18
Column: pone.0298818.s008.xlsx-Literature_matches-13_matches_in_Adachi_2013; pone.0298818.s008.xlsx-Matches_with_GO_genes_only-13_matches_in_Adachi_2013

Genes (13): ANKRD11 CPT1A EME1 FAM193A FNBP4 GOLIM4 KMT2E LARP7 LTBP3 PHF21A RBM25 TENT4A TNRC18
Column: pone.0298818.s008.xlsx-Matches_with_Bertolini_2019-13_matches_with_Bertolini_2019_wTR1

Genes (14): BCOR BRD4 DYNC2I1 INCENP ITSN1 IWS1 MPHOSPH8 MYBBP1A NUMA1 PLCB3 SRRT SYNPO ZMIZ1 ZNF512B
Column: pone.0298818.s008.xlsx-Matches_with_Bertolini_2019-14_matches_with_Bertolini_2019_wTR2_L

Genes (21): ABCF1 BPTF CENPF CEP250 CPT1A DNMT1 DOT1L EIF4G3 FNBP4 IWS1 LARP1 MINK1 NASP PLCG1 PPIG RBBP6 SMARCA4 SMARCC2 SRRT SYNPO ZMYND8
Column: pone.0298818.s008.xlsx-Matches_with_Bertolini_2019-14_matches_with_Bertolini_2019_wTR2_R

Genes (16): CLIP1 DNMT1 DYNC2I1 FMNL2 KIF18B KIF21A PHACTR4 PKD1 PLCB3 PLCG1 PRRC2B PTPRS SPEN THRAP3 ZBTB7A ZMIZ1
Column: pone.0298818.s008.xlsx-Matches_with_Bertolini_2019-16_matches_with_Bertolini_2019_wTR3_L

Genes (20): ARHGAP39 CHAF1A FMNL2 ITSN1 KIF21A MAP3K14 NASP NUMA1 PHACTR4 PLCG1 PNN PPIG PRRC2B PTPRS RBM25 RBM33 SYNPO YEATS2 ZBTB7A ZC3H18
Column: pone.0298818.s008.xlsx-Matches_with_Bertolini_2019-20_matches_with_Bertolini_2019_wTR3_R

Genes (21): ANKRD11 ANKRD12 ATN1 CCDC88C CDK5RAP2 CPT1A HSP90B1 KIF21A LARP1 MPHOSPH8 NASP PHACTR4 PLCG1 PNN PRRC2A RUSC2 SMARCC2 SPEN TAOK2 TNRC18 ZBTB7A
Column: pone.0298818.s008.xlsx-Matches_with_Bertolini_2019-21_matches_with_Bertolini_2019_mTR1_L

Genes (14): BPTF CCDC88C DLG4 FMNL2 ITSN1 LARP1 NUMA1 RBM25 RUSC2 SPEN TAF15 TAOK2 TNRC18 ZNF512B
Column: pone.0298818.s008.xlsx-Matches_with_Bertolini_2019-14_matches_with_Bertolini_2019_mTR1_R

Genes (8): ANKRD11 ARHGAP39 BRD4 CLIP1 LTBP3 PNN PRRC2A ZNF512B
Column: pone.0298818.s008.xlsx-Matches_with_Bertolini_2019-8_matches_with_Bertolini_2019_mTR2_L

Genes (7): ARHGAP39 ATN1 PKD1 PTPRS RBM33 TNRC18 ZMIZ1
Column: pone.0298818.s008.xlsx-Matches_with_Bertolini_2019-7_matches_with_Bertolini_2019_mTR2_R

Genes (7): ABCF1 ANKRD11 CLIP1 PHF21A PLCB3 RUSC2 ZBTB7A
Column: pone.0298818.s008.xlsx-Matches_with_Bertolini_2019-7_matches_with_Bertolini_2019_mTR3_L

Genes (8): LTBP3 NOLC1 PHF21A PKD1 PLCG1 PRRC2A RUSC2 SRRT
Column: pone.0298818.s008.xlsx-Matches_with_Bertolini_2019-8_matches_with_Bertolini_2019_mTR3_R

Genes (7): AKAP9 NUCLEOLIN PHF21A RBM25 SMARCA4 SURF6 TAF15
Column: pone.0298818.s008.xlsx-Matches_with_Lodato_2013-ESC_TSS

Genes (7): ANKS3 CEP295 CHAF1A CPAP FAM193A RBM19 SYNPO
Column: pone.0298818.s008.xlsx-Matches_with_Lodato_2013-ESC_Poised_Enhancers

Genes (5): CIT ITSN1 SLTM SPEN UBE2O
Column: pone.0298818.s008.xlsx-Matches_with_Lodato_2013-ESC_Active_Enhancers

Genes (35): ABCF1 ANKRD11 ANKS3 CAMK1D CDK5RAP2 CEP152 CHAF1A CLIP1 CPAP CSPP1 DNMT1 DOT1L EIF5B FMNL2 FNBP4 GOLGA4 IWS1 KIF15 KRI1 LARP7 LTBP3 MAP3K14 NASP NUCLEOLIN NUMA1 PHACTR4 PHF21A PLCG1 RBM25 SMARCA4 SPAG5 SRRM1 TAF15 THRAP3 YEATS2
Column: pone.0298818.s008.xlsx-Matches_with_Lodato_2013-NPC_TSS; pone.0298818.s008.xlsx-Matches_with_Lodato_GO_Only-Matches_165_genes_vs_Lodato_NPC_TSS

Genes (8): CDK5RAP2 COL27A1 DOT1L ITSN1 MYO9B PTPRS SRRM1 TAF15
Column: pone.0298818.s008.xlsx-Matches_with_Lodato_2013-NPC_Poised_Enhancers

Genes (8): EIF4G3 FMNL2 MYBBP1A PLCG1 PTPRS RBM19 RPAP1 ZBTB7A
Column: pone.0298818.s008.xlsx-Matches_with_Lodato_2013-NPC_Active_Enhancers

Genes (19): AKAP9 BRD4 CDK5RAP2 CENPE CENPF CEP152 CEP250 CEP290 CNTRL EME1 GOLGA8A INCENP KMT2E MAP3K14 MKI67 NASP NUMA1 SMC1A TENT4A
Column: pone.0298818.s008.xlsx-Matches_with_GO_genes_only-tot_GO_genes_32_no_duplicates; pone.0298818.s008.xlsx-Matches_with_Lodato_GO_Only-tot_GO_genes

Genes (26): ACIN1 AKNA ARID4B CAMK1D CDK11B FNBP4 HNRNPA2B1 INCENP IQGAP2 ITSN1 NASP NUCLEOLIN PHACTR4 PLCB3 RBBP6 RBM25 RRBP1 SLTM SMARCA4 SMC1A SYNPO TCOF1 TENT4A TNRC18 YEATS2 ZC3H18
Column: pone.0298818.s008.xlsx-Matches_with_GO_genes_only-26_matches_in_Peterson_2012

Genes (18): AKAP9 BRD4 CDK5RAP2 CENPE CENPF CEP152 CEP250 CEP290 CNTRL EME1 GOLGA8A INCENP KMT2E MAP3K14 NASP NUMA1 SMC1A TENT4A
Column: pone.0298818.s008.xlsx-Matches_with_GO_genes_only-tot_GO_genes_32

Genes (13): AKAP9 BRD4 CDK5RAP2 CENPF CEP152 CEP250 EME1 INCENP MAP3K14 NASP NUMA1 SMC1A TENT4A
Column: pone.0298818.s008.xlsx-Matches_with_GO_genes_only-22_GO_genes_matches_with_literature

Genes (5): CDK5RAP2 CEP152 MAP3K14 NASP NUMA1
Column: pone.0298818.s008.xlsx-Matches_with_Lodato_GO_Only-Matches_Go_genes_vs_Lodato_NPC_TSS

Paper: PMC10954124
